Gene lists read by software from the paper's tables and supplementary files (Rummagene). Names were converted to human gene symbols, whatever the organism studied; row order is not kept.

Genes (5): ERCC2, GSTP1, SLC16A5, SOD2, XPC
Column: oncotarget-09-30883.nxml--Gene
Caption: with P > 0.05, MAF ≥30% and percentage of missing genotype <5%, see Table **2**  SNPs genotyping quality and control checksGSTP1SOD2XPCERCC2SLC16A5

Paper: PMC6089394
